Paper: PMC9676054
Source: Rummagene, which extracts columns of genes from supplementary tables. Genes are given as human symbols even where the study used another organism, and not in the table's order.

Column: mgen-8-861-s004.xlsx-HTD_54strains_Metadata_accessio-Sample_ID; mgen-8-861-s005.xlsx-Sheet1-Isolates
Caption: Supplementary material 4  Click here for additional data file
Genes (43): FUT4 CD7 MME FCER2 ITGAV B3GAT1 DPP4 CD58 CD34 CD38 CD5 CD14 ITGB1 CD19 ICAM1 ITGA2B ITGB2 CD36 ANPEP CD44 CD2 ICAM3 SPN CD33 CD28 CD6 TNFRSF8 CD46 CD8A CD37 CD24 CD48 CD47 CD9 PTPRC CR2 ENTPD1 PECAM1 CD52 CD22 CD27 CD40 CD53
